Paper: PMC10347745
Gene lists read by software from the paper's tables and supplementary files (Rummagene). Names were converted to human gene symbols, whatever the organism studied; row order is not kept.

Column: 12885_2023_11168_MOESM2_ESM.docx-1-Gene
Caption: and their paracancerous normal tissues were chosen as clinical samples for qRT‒PCR investigation. Table **S2**  Supplementary Material 2
Genes (9): KLRB1 IL10 HMOX1 MLKL RIPK1 RIPK3 LGALS3 TNFRSF4 VNN2
